Paper: PMC4667104
Gene lists read by software from the paper's tables and supplementary files (Rummagene). Names were converted to human gene symbols, whatever the organism studied; row order is not kept.

Column: mmc2.xlsx-serostatus-Table_S4_Summary_Association_Results_for_Imputed_Classical_Four-Digit_HLA_Alleles; mmc2.xlsx-IgG_levels-Gene; mmc3.xlsx-serostatus-Table_S5_Omnibus_Test_Association_Results_for_Imputed_Variable_HLA_Amino_Acid_Positions; mmc3.xlsx-IgG_levels-Gene
Caption: and the T1DGC Immunochip/HLA reference panel13 and tested these for association with IgG response (**Tables S4**)  Table S4. Summary Association Results for Imputed Classical Four-Digit HLA Alleles
Genes (8): HLA-B HLA-DQA1 HLA-A HLA-DPB1 HLA-DPA1 HLA-C HLA-DRB1 HLA-DQB1
